Gene lists read by software from the paper's tables and supplementary files (Rummagene). Names were converted to human gene symbols, whatever the organism studied; row order is not kept.

Genes (30): ALK AXL DDR1 DDR2 EGFR ERBB2 ERBB3 ERBB4 FGFR2 FGFR3 FGFR4 FLT3 FLT4 INSR INSRR KDR KIT LTK MET MST1R NTRK2 NTRK3 PDGFRA PDGFRB RET ROR2 ROS1 RYK TIE1 TYRO3
Column: oncotarget-08-109319.nxml--Family
Caption: Full-length human RTK cDNAs were cloned into the pcDNA3.**1**  List of cloned RTKs and their disease-associated and kinase-dead (KD) variantsALK+AXLDDR1EGFRFGFR1IGF1RMETCSF1RRETROR1ROS1RYKTEKTRKAVEGFR1

Genes (15): ALK AXL CSF1R DDR1 EGFR FGFR1 FLT1 IGF1R MET NTRK1 RET ROR1 ROS1 RYK TEK
Column: oncotarget-08-109319.nxml--Kinase

Genes (32): ALK AXL CSF1R DDR1 DDR2 EGFR ERBB3 ERBB4 FGFR1 FGFR2 FGFR3 FGFR4 FLT3 FLT4 IGF1R INSR INSRR KIT LTK MET NTRK1 NTRK2 NTRK3 PDGFRA PDGFRB RET ROR1 ROR2 ROS1 RYK TIE1 TYRO3
Column: oncotarget-08-109319-s003.docx-0-Family
Caption: lists the available RTK mutants; the links to the associated pathologies are given in **Supplementary Table 2**

Paper: PMC5752523
